Gene lists read by software from the paper's tables and supplementary files (Rummagene). Names were converted to human gene symbols, whatever the organism studied; row order is not kept.

Genes (11): SUPT20H C4A C12orf57 C5 C3 PLAC8 C9 BBS9 C7 C2 C6
Column: 12893_2025_3206_MOESM2_ESM.xlsx-C_group-ID

Paper: PMC12553193
